Paper: PMC6962645
Source: Rummagene, which extracts columns of genes from supplementary tables. Genes are given as human symbols even where the study used another organism, and not in the table's order.

Column: mmc2.xlsx-RNA_PP_signature_summary-Unnamed_1
Caption: signature within the presorted cells, and a 129-gene signature within the GFP− cell populations (**Table S1**)  Table S1. Common Pancreatic Progenitor Signature
Genes (1678): A1BG, A2M, A4GNT, ABCA13, ABCA4, ABCA6, ABCA8, ABCB1, ABCC11, ABCC12, ABCC9, ABCG8, ABLIM3, ACAN, ACE2, ACKR1, ACSF2, ACSM1, ACSM3, ACTA1, ACTA2, ACTC1, ACTG2, ACTL10, ACVRL1, ACY3, ADAM18, ADAM21, ADAM28, ADAM29, ADAM33, ADAM8, ADAMTS15, ADAMTS16, ADAMTS9, ADAMTSL2, ADAMTSL3, ADAMTSL5, ADCY10, ADCY4, ADGB, ADGRB3, ADGRD1, ADGRF1, ADGRF4, ADGRF5, ADGRG6, ADGRL4, ADH1B, ADRA1A, ADRA1D, ADRA2C, ADTRP, AFAP1L1, AFP, AGAP2, AGPAT2, AGR2, AGR3, AGT, AGTR1, AGXT, AHNAK, AHRR, AHSG, AIM2, AJM1, AK5, AKAP6, AKAP7, AKR1B10, AKR1B15, AKR1D1, AKR1E2, ALB, ALDH1A2, ALDH1L1, ALDH3A1, ALDH8A1, ALDOB, ALOXE3, ALPK2, ALX4, AMBP, ANGPT2, ANGPTL3, ANGPTL6, ANKK1, ANKRD1, ANKRD30A, ANKRD30B, ANKRD33, ANKRD33B, ANKRD53, ANKRD61, ANPEP, ANTXR2, ANXA13, ANXA2, ANXA3, ANXA4, AOAH, AOC3, APBB1IP, APLNR, APOA1, APOA4, APOA5, APOBEC2, APOBEC3B, APOC3, AQP1, AQP10, AQP2, AQP3, AQP4, AQP6, AQP7, ARAP3, AREG, ARG1, ARHGAP8, ARHGDIB, ARHGEF15, ARID3C, ARL11, ARL14, ARL5C, ARL9, ARPC4-TTLL3, ART3, ART4, ARTN, ASB2, ASB4, ASCL5, ASGR2, ASPG, ATF7IP2, ATOH7, ATP10B, ATP6V0A4, ATP6V0D2, ATP8B3, AURKC, AVPR1A, AWAT1, AXL, B3GNT6, B4GALNT1, B4GALNT2, BAMBI, BANK1, BATF, BCAN, BCAS1, BCHE, BDKRB2, BDNF, BEAN1, BEST2, BGN, BICC1, BIRC3, BMP10, BMP6, BMPR1B, BNC1, BNIP5, BPIFB1, BST2, BTBD16, BTN2A2, BTN3A2, BTN3A3, C11orf21, C11orf86, C15orf62, C16orf54, C19orf67, C1QL4, C1QTNF12, C20orf202, C2CD4D, C4A, C6orf118, C6orf141, C6orf58, C8orf34, C9orf153, C9orf50, CA4, CABP1, CACNA1S, CACNG1, CACNG2, CACNG4, CACNG6, CALB1, CALCRL, CALHM1, CALHM5, CAPN3, CAPN6, CAPN8, CAPN9, CAPNS2, CAPS2, CARD11, CARD6, CASP10, CASQ2, CATSPERQ, CAVIN1, CBLC, CBLN3, CCDC116, CCDC125, CCDC141, CCDC154, CCDC177, CCDC198, CCDC27, CCDC3, CCDC42, CCDC60, CCDC62, CCDC68, CCDC70, CCDC87, CCK, CCKAR, CCL19, CCL20, CCL25, CCN1, CCN2, CCN4, CCND1, CCND2, CCR1, CD14, CD163L1, CD164L2, CD22, CD244, CD300A, CD34, CD37, CD3D, CD44, CD7, CD79B, CD84, CD8A, CD8B, CD93, CD96, CDC20B, CDC42EP1, CDC42EP5, CDH10, CDH11, CDH13, CDH15, CDH16, CDH17, CDH5, CDH6, CDH7, CDH9, CDHR3, CDK15, CDK3, CDKL4, CDKL5, CDKN2A, CDX1, CDX2, CEACAM16, CEACAM21, CEACAM6, CEBPD, CELA3A, CELA3B, CEMIP, CFAP144, CFAP221, CFAP299, CFAP45, CFAP47, CFAP61, CFB, CFI, CFTR, CGA, CGB7, CGREF1, CHAT, CHI3L1, CHI3L2, CHRM1, CHRM2, CHRM4, CHRM5, CHRNA1, CHST13, CHST5, CHSY3, CIB4, CIDEA, CIITA, CILP, CIMIP5, CISH, CKB, CKMT2, CLCA1, CLCN1, CLCNKA, CLCNKB, CLDN1, CLDN16, CLDN18, CLDN2, CLDN4, CLDN5, CLEC2L, CLIC5, CLIC6, CLMN, CLRN3, CLVS1, CMYA5, CNGA1, CNN1, CNPY1, CNTFR, CNTN3, COL12A1, COL19A1, COL1A1, COL1A2, COL21A1, COL24A1, COL28A1, COL2A1, COL3A1, COL4A1, COL6A3, COL9A2, COLEC10, COMP, CORIN, CORO6, CPA1, CPA2, CPA4, CPA5, CPA6, CPB1, CPED1, CPM, CPN2, CPNE5, CPXM2, CR1, CRACR2A, CREB3L3, CREB5, CREG2, CRHR1, CRIP1, CRTAM, CRYAB, CRYGN, CRYGS, CSF1, CSF1R, CSF3R, CSMD3, CSPP1, CSRP1, CST2, CST4, CST5, CTSE, CTSH, CTSS, CUZD1, CX3CL1, CX3CR1, CXCL1, CXCL11, CXCL6, CXCL8, CXCR6, CYBB, CYP21A2, CYP26B1, CYP2A6, CYP2B6, CYP2C19, CYP2C9, CYP2E1, CYP2W1, CYP39A1, CYP4A11, CYP4B1, CYP4F12, CYP4F2, CYS1, DACH1, DACT1, DAO, DAPL1, DAW1, DCAF4L1, DCC, DCDC2, DCHS2, DCLK3, DCT, DDX60L, DEF6, DEFA6, DENND2D, DEPP1, DES, DHRS3, DHX58, DIO2, DIPK2B, DKK1, DKK2, DKKL1, DLGAP2, DLK1, DLL1, DMC1, DNAAF1, DNAH17, DNAH2, DNAH5, DNAH7, DNAH8, DNAI2, DNAJB13, DNAJC22, DNASE2B, DPEP2, DPF3, DPP4, DPPA3, DPYS, DPYSL3, DRC2, DRC3, DRD5, DRICH1, DSCAML1, DUOXA1, DUSP5, DUSP9, DYNLT4, DZIP1L, EBF2, EBI3, ECSCR, EDAR, EDN1, EDN3, EEPD1, EFCAB8, EFCC1, EFHD1, EFNA1, EFNB2, EGFR, EGR2, EGR3, EHF, EID3, ELFN1, ELOA2, EMCN, EMP1, EMX1, ENG, ENO3, ENOX1, ENPP7, ENTPD3, EPCIP, EPHA2, EPHA7, EPHB6, EPO, EPPIN, EPS8L3, ERAS, ERFE, ERG, ERICH5, ERICH6B, ERP27, ESAM, ESM1, ESPN, ETV3L, ETV4, ETV7, EXD3, EXOC3L4, EXPH5, EZHIP, F11, F2, F2RL1, F3, F5, FABP1, FADS6, FAM110D, FAM114A1, FAM124B, FAM151A, FAM162B, FAM163A, FAM170A, FAM221B, FAM43A, FAM47E-STBD1, FAM50B, FAM81B, FBLL1, FBP1, FBXL22, FCER2, FCGR2A, FER1L6, FFAR4, FGD2, FGF1, FGF10, FGF19, FGF23, FGF7, FGF9, FIBIN, FILIP1, FILIP1L, FITM1, FLG2, FLI1, FLNC, FLRT2, FLT1, FLT3, FLT4, FMO1, FMO2, FMOD, FN1, FNDC7, FOLR1, FOLR3, FOSB, FOSL1, FOXL1, FPGT-TNNI3K, FPR3, FREM1, FRMD4A, FRMD6, FRMPD1, FRMPD2, FRRS1, FRZB, FSBP, FSCN2, FST, FUT3, FXYD2, FYB2, FZD2, GAB4, GABRA2, GABRA4, GABRB1, GABRG1, GABRP, GADD45B, GADL1, GALNT15, GALNT4, GALNT5, GARIN1A, GAS2, GAS2L2, GASK1B, GATA5, GATM, GBP1, GBP4, GCGR, GCKR, GCM2, GCNT3, GCNT4, GCOM1, GCSAM, GDF10, GDF15, GDF6, GDF7, GDNF, GDPD5, GEM, GFI1, GFRA1, GFRA3, GGT5, GHRH, GHRHR, GHRL, GIMAP4, GIMAP8, GJA4, GJB1, GJB2, GJB3, GLIPR1, GLIPR1L2, GLIS3, GLP2R, GLT8D2, GLUD2, GNG11, GNRH2, GOLGA6L2, GOLGA7B, GOLGA8R, GOLGA8S, GP2, GP6, GPAT2, GPBAR1, GPC3, GPM6A, GPR132, GPR148, GPR20, GPR21, GPR37L1, GPR4, GPR50, GPR83, GPRC5A, GRAP, GRAP2, GREB1L, GRIA3, GRIK2, GRIN3B, GRM3, GSN, GSTO1, GUCA1A, GUCA1B, GUCA2A, GUCA2B, GUCY1A2, H1-1, H1-3, H1-5, H2AC20, H2AP, H3C11, H4C2, H4C3, HABP2, HAMP, HAND1, HAO2, HAPLN1, HAPLN2, HAVCR1, HAVCR2, HBEGF, HCAR3, HCRTR2, HEATR4, HEPACAM, HES1, HES4, HEY1, HEYL, HFE, HHEX, HHIPL1, HHLA2, HKDC1, HLA-DQA2, HLA-DQB1, HLA-DQB2, HLA-G, HMGCS2, HOGA1, HOXA2, HOXA3, HOXA4, HOXA5, HOXB1, HOXB3, HP, HPD, HPX, HRG, HRH1, HRNR, HSBP1L1, HSD11B2, HSD17B13, HSD17B2, HSD17B3, HSF4, HSH2D, HSPA6, HSPB8, HSPG2, HTR4, HTRA3, ICAM2, ID1, ID2, ID3, IER5L, IFIT1B, IFITM10, IFITM2, IFITM3, IFNE, IGF2, IGFALS, IGFBP4, IGFBP7, IGSF23, IHH, IKZF1, IL11, IL13RA2, IL16, IL18, IL1R2, IL1RAP, IL1RAPL1, IL20RB, IL22RA1, IL23A, IL32, IL33, IL3RA, INHBC, INMT, INSC, INSL3, INSM2, IQCJ-SCHIP1, IQUB, IRAG2, IRF4, IRF5, IRF8, ISL2, ISX, ITGA11, ITGA2, ITGA2B, ITGA5, ITGAL, ITGAM, ITGB6, ITIH1, ITIH2, ITIH3, ITLN2, ITPKA, ITPKB, JAG1, JAML, JCAD, JPH2, JUNB, KCND2, KCNE1, KCNE3, KCNF1, KCNH3, KCNH5, KCNH7, KCNIP1, KCNIP3, KCNJ10, KCNJ13, KCNJ15, KCNJ16, KCNK15, KCNK2, KCNMB1, KCNMB3, KCNQ5, KCNS1, KCNV1, KCTD16, KCTD19, KCTD8, KDELR3, KDR, KEL, KIAA1217, KIAA1755, KIRREL2, KL, KLB, KLF14, KLF5, KLHDC7A, KLHDC8A, KLHL10, KLHL30, KLHL31, KLHL34, KLHL35, KLHL41, KLHL6, KLK12, KLK6, KLRD1, KNCN, KNG1, KPNA7, KRABD1, KRT18, KRT222, KRT7, KRT77, KRT8, KRT80, KRTAP13-1, KRTAP2-3, KRTAP5-10, KRTAP5-9, LAMA1, LAMA3, LAMA4, LAMB3, LAMB4, LAMC2, LAMP5, LANCL3, LAPTM5, LAT, LAYN, LBP, LBX2, LCK, LCN15, LCN2, LCN8, LCP1, LCT, LCTL, LDHAL6B, LEF1, LEMD1, LFNG, LGALS12, LGALS14, LGALS3, LGALS4, LGI4, LGR6, LGSN, LHCGR, LHFPL1, LHFPL3, LHFPL5, LHX4, LHX8, LIF, LILRA6, LIM2, LINGO3, LIPC, LIPH, LITAF, LIX1, LMCD1, LMNTD2, LMOD1, LOXHD1, LOXL4, LPA, LPAR3, LPAR6, LRATD1, LRG1, LRP2BP, LRRC14B, LRRC25, LRRC26, LRRC32, LRRC36, LRRC4C, LRRC53, LRRC63, LRRC66, LRRC7, LRRC71, LRRK1, LRRK2, LRRN4, LRRTM1, LRTM1, LRTM3, LST1, LTA, LTB, LTF, LTK, LUM, LURAP1L, LVRN, LY6G6C, LYPD1, LYPD6, LYPD6B, LYZL6, MAB21L2, MACC1, MAML2, MAP3K7CL, MASP1, MAT1A, MATN1, MATN2, MBL2, MBOAT4, MC3R, MCF2, MECOM, MEF2C, MEI1, MEOX1, MEP1A, MEPE, METTL24, MFAP5, MGAM, MIA2, MICAL2, MINAR2, MISP, MKRN3, MLC1, MLIP, MMD2, MMP1, MMP10, MMP19, MMP28, MMRN2, MOGAT3, MPPED1, MR1, MRO, MROH7, MS4A8, MSLN, MSRB3, MSX1, MTNR1A, MTTP, MUC1, MUC12, MYBPC1, MYBPC3, MYCBPAP, MYEOV, MYH11, MYH15, MYH7, MYL11, MYL3, MYL4, MYLIP, MYLK4, MYO18B, MYO1G, MYOZ2, MYPN, MZB1, NAPSA, NAT8, NCCRP1, NCF2, NCMAP, NDP, NDST4, NEDD9, NEK5, NEK6, NEUROG1, NFATC1, NFE2, NFE2L3, NFIA, NFIX, NGEF, NGFR, NHS, NHSL1, NIBAN3, NINJ2, NIPAL1, NKX6-2, NLRC5, NLRP14, NLRP3, NMUR1, NNMT, NOTCH4, NOX4, NPAS3, NPAS4, NPBWR1, NPHS1, NPNT, NPPB, NPR1, NPW, NPY4R, NR1I2, NR1I3, NR2F1, NR4A2, NR5A2, NRAP, NRG3, NRP1, NT5E, NTN5, NTRK2, NTS, NTSR1, NUAK1, NWD1, NXNL2, OAS3, ODAD1, ODAM, OIT3, OLFML2A, OLIG3, ONECUT1, ONECUT2, ONECUT3, OR10H1, OR13A1, OR1L8, OR2W3, OR51B6, OR51E1, OR52D1, ORM2, OSCAR, OSMR, OSR2, OTC, OTOA, OTOG, OTOP3, OVGP1, P2RX6, P2RY4, P2RY6, P4HA3, PADI3, PAH, PALMD, PAQR9, PARP15, PAX3, PCDH12, PCDH15, PCDHA1, PCDHB1, PCDHB13, PCDHB16, PCDHB8, PCDHGA1, PCDHGA4, PCDHGA5, PCDHGA6, PCDHGB1, PCDHGB3, PCED1B, PCSK6, PDCD1, PDE11A, PDE1A, PDE3A, PDE6A, PDE7B, PDGFB, PDGFRA, PDGFRB, PDIA2, PDZD9, PEAR1, PFKFB3, PGC, PGF, PGLYRP4, PHACTR3, PHEX, PHLDA2, PID1, PIGZ, PIK3AP1, PIK3C2G, PIK3CG, PIK3R6, PITX1, PITX2, PKD1L1, PKD2L1, PKDCC, PKHD1, PKNOX2, PLA2G10, PLA2G12B, PLA2G4B, PLA2G4F, PLA2G7, PLA2R1, PLAAT4, PLAAT5, PLAU, PLB1, PLD1, PLEK2, PLEKHA4, PLEKHD1, PLEKHG1, PLEKHG4, PLEKHN1, PLET1, PLG, PLGLB2, PLIN1, PLLP, PLN, PLOD2, PLSCR4, PLVAP, PLXDC1, PMEPA1, PMFBP1, PNOC, PNPLA1, POM121L2, POTEC, POU3F4, PPARG, PPEF1, PPP1R14D, PPP1R1C, PPP1R3C, PPP1R3G, PPP1R42, PRDM16, PRELP, PRF1, PRIMA1, PRKD1, PRND, PROCR, PROZ, PRR15L, PRR27, PRRX2, PRSS1, PRSS12, PRSS23, PRSS35, PRSS36, PSAPL1, PSCA, PSD2, PSG1, PSG3, PSG4, PSG5, PSG8, PSMB8, PSORS1C1, PTAFR, PTF1A, PTGDR, PTGER4, PTGES3L-AARSD1, PTGIS, PTH2R, PTK6, PTPRB, PTPRH, PXT1, RAB42, RAC2, RAD21L1, RAD51AP2, RAG1, RALYL, RAMP1, RAPGEF3, RAPSN, RARB, RASAL1, RASD1, RASGEF1C, RASGRP3, RASL10A, RASL12, RASSF9, RBM43, RBMS3, RBP1, RBP3, RBP4, RBPJL, RD3, RDH16, REG4, RELN, REM2, RFTN2, RGCC, RGS1, RGS6, RGS9BP, RHCE, RHOB, RHOJ, RILP, RIN1, RIPK3, RIPOR2, RNASE1, RND1, RNF148, RNF183, RNF224, ROBO2, ROBO4, ROPN1L, RORC, ROS1, RP1L1, RPS10-NUDT3, RRAD, RRAS, RS1, RSPH1, RSPH10B2, RSPH6A, RSPO3, RTL1, RTL4, RUNX1, RUNX3, S100A10, S100A3, S100P, S100Z, S1PR1, SAMD11, SAMD13, SAPCD1, SBK3, SCARF1, SCGB1A1, SCN11A, SCN1B, SCN4A, SCTR, SCUBE1, SCUBE3, SDC4, SDR9C7, SEC14L4, SECTM1, SELL, SELPLG, SEMA3C, SEMA3D, SEMA3G, SEMA4A, SEPTIN4, SERPINA1, SERPINA11, SERPINA3, SERPINA4, SERPINA5, SERPINA6, SERPINA7, SERPINC1, SERPINE1, SERPINI2, SEZ6L, SFRP4, SFRP5, SFXN3, SGCA, SGCG, SGK1, SHH, SHISA3, SHOX2, SHROOM4, SI, SIAH3, SIDT1, SIK1, SIRPB2, SIRT4, SIX1, SKAP1, SKOR1, SLA, SLC11A1, SLC15A2, SLC16A14, SLC16A5, SLC16A8, SLC17A3, SLC17A4, SLC17A9, SLC18A3, SLC19A3, SLC1A3, SLC22A10, SLC22A14, SLC22A25, SLC22A3, SLC22A6, SLC22A7, SLC22A8, SLC23A1, SLC26A3, SLC26A5, SLC26A7, SLC26A8, SLC26A9, SLC2A5, SLC2A7, SLC2A9, SLC30A10, SLC30A2, SLC30A3, SLC38A4, SLC39A11, SLC39A2, SLC39A5, SLC44A4, SLC47A1, SLC4A4, SLC51B, SLC52A1, SLC52A3, SLC5A11, SLC5A12, SLC5A2, SLC5A5, SLC67A1, SLC6A12, SLC6A13, SLC6A16, SLC6A17, SLC6A19, SLC6A3, SLC7A7, SLC7A9, SLC9A4, SLCO1A2, SLCO2A1, SLCO2B1, SLFN12, SLIT3, SLITRK3, SLITRK6, SLN, SMC3, SMCO2, SMTNL1, SNAI3, SNCAIP, SNORC, SNX31, SOAT2, SOST, SOSTDC1, SOWAHA, SOWAHB, SOWAHD, SOX18, SOX6, SOX7, SOX9, SP110, SP140, SPAG8, SPATA12, SPATA21, SPATA4, SPATA6L, SPATA9, SPATS1, SPDEF, SPHK1, SPHKAP, SPIB, SPINK1, SPINK4, SPMAP2L, SPOCD1, SPP1, SPRR2F, SPRY2, SPTLC3, SQOR, SRPX2, SSC4D, SSH3, SSTR5, SSUH2, ST6GALNAC1, STAB1, STAR, STARD13, STARD6, STAT1, STAT4, STEAP1, STIMATE-MUSTN1, STK31, STOM, STRC, STX11, STYK1, SUCNR1, SULF2, SULT1A1, SULT1A2, SULT1B1, SULT1C2, SULT1C4, SULT1E1, SUSD2, SUSD3, SVOPL, SYBU, SYCP3, SYNC, SYNM, SYNPO2, SYNPO2L, SYNPR, SYT10, SYT8, SYTL2, SYTL5, TACSTD2, TAF7L, TAGLN, TAL1, TANC1, TAS2R30, TAS2R46, TBC1D10C, TBC1D26, TBX10, TBX20, TBX5, TBXA2R, TCF21, TCF24, TCIM, TCP11, TDRD12, TDRD5, TEKT1, TEKT3, TEKT4, TEX11, TEX14, TEX19, TFEC, TFF1, TFF2, TFPI, TFPI2, TFR2, TG, TGFB1I1, TGFBI, TGM2, TGM3, THBS1, THPO, THRB, THSD1, TIE1, TIMD4, TIPE2, TIPE3, TJP2, TKTL1, TLCD2, TLDC2, TLR1, TLR10, TLR2, TLR6, TM4SF1, TM4SF18, TM4SF4, TM4SF5, TMBIM1, TMC3, TMC5, TMC7, TMC8, TMEM117, TMEM121, TMEM140, TMEM150C, TMEM156, TMEM204, TMEM215, TMEM229A, TMEM229B, TMEM253, TMEM255A, TMEM31, TMEM71, TMEM72, TMEM92, TMPRSS11A, TMPRSS2, TMPRSS3, TMT1B, TNC, TNF, TNFAIP2, TNFAIP6, TNFRSF12A, TNFRSF14, TNFRSF18, TNFRSF1B, TNFRSF9, TNFSF13, TNFSF15, TNFSF4, TNNC1, TNNI1, TNNT2, TNXB, TPPP2, TPRG1, TRABD2B, TREH, TREX2, TRH, TRIM38, TRIM47, TRPC4, TRPM5, TRPV5, TRPV6, TSHR, TSPAN19, TSPAN8, TTC22, TTC6, TTLL2, TTYH1, TUBB8, TYRP1, UBA7, UBASH3B, UBD, UBQLN3, UBQLNL, UCN3, UCP1, UGT2A3, UGT2B10, UGT2B11, UGT2B7, UGT3A1, ULBP2, UNC13C, UNC13D, UNC45B, UNC5B, UNC93A, UNC93B1, UPK3A, URAD, UROC1, USH1C, USP6, VAT1L, VAX2, VCAM1, VCAN, VGLL3, VIM, VMO1, VRTN, VSIG1, VSIG2, VSIR, VSTM2L, VSTM5, VTN, VWA3B, WDR49, WDR72, WEE2, WFDC2, WFIKKN1, WNT10B, WNT11, WNT2, WNT7A, WNT8B, WNT9B, WWTR1, XIRP1, XKR9, XPNPEP2, XRCC4, YIPF7, ZAP70, ZBTB16, ZBTB20, ZCWPW2, ZEB1, ZEB2, ZFHX4, ZFP57, ZFPM2, ZG16, ZG16B, ZMYND12, ZNF280A, ZNF311, ZNF488, ZNF534, ZNF572, ZNF648, ZNF665, ZNF804B, ZNRF4, ZP1
